Paper: PMC11261126 (part 2 of 3)
Gene lists read by software from the paper's tables and supplementary files (Rummagene). Names were converted to human gene symbols, whatever the organism studied; row order is not kept.

Column: mmc2.xlsx-B-Symbol
Genes (493): REEP5 RAB15 ABHD6 PHLDA3 STT3B PEMT FNDC3A TENM4 CAT ZDHHC2 EIF2S3 NNAT SLC33A2 ATP5MF GSTK1 TIMM50 FDX1 SECISBP2L MOCOS FN3K PILRB ACACB VWA8 CCDC47 EIF2B3 PSPH UQCC2 BCL6 ERLIN2 EIF3I TGFBR3 OSBPL8 SLC44A3 DDT FMC1 NAA50 CISD1 CCNG1 TMEM135 GET3 PAQR5 NDUFB9 TCAF1 NDUFB11 CAPNS1 SUMF2 PAM16 MANBAL SLC25A17 ECHDC3 APMAP ZNF189 CSRP2 SKIC3 ARHGAP23 ENGASE ETV4 CARS2 RHBDD3 LYST NCLN MDH1 LONP1 APRT MARCKSL1 CYP27A1 NIT2 ADGRA3 PGM1 PSMA2 PHB2 DDX49 EEF1E1 SAA2 MTOR TMEM254 NDUFB5 PRDX6 HSPD1 NUDCD2 NINJ1 RCL1 TXN2 TRIM55 HADHA ATP5PB RTN4RL1 LOXL1 ECI2 SURF1 ELP2 CTBS ZBTB16 SHC1 COX14 LMAN1 CTDSPL ANAPC16 NSA2 TMED2 DDB1 KCNJ15 D2HGDH NDUFS5 PNPLA8 NDUFA10 PYURF DNAJA1 ATPAF1 PNKD NDUFV1 MYLIP POLR3H MERTK CLCA2 TXLNA FARSA ACSL5 MOSPD2 EIF3H IDH3B GFM2 EIF4EBP3 NDUFS8 TOMM6 RNF24 GSS NDUFA3 ANP32B POLDIP2 AFG3L2 MAOA SLIRP MSRB2 TMEM138 EPHX1 SSR3 CYC1 LARGE2 BUD23 NUPR1 SCARB1 HOOK2 SDHA ALG3 GRSF1 MIMS2 TRAP1 ADHFE1 UQCRC1 TIMM9 CISH ABRACL RSL1D1 TOMM40 ISCU NSUN2 CASKIN2 SCAP PDHB NDUFS2 TMX2 ANO6 CD151 PBX1 TENT4A PLPP1 IFNGR2 CDC42EP4 RBFOX2 ITGA7 ALG5 COQ9 ADD3 GUK1 TOMM7 PTPRQ HECTD3 SNX3 FLNB BTD FZD4 PPA2 EIF3M FXR1 ST13 NOTCH4 NIPSNAP2 HADHB MICOS10 PARK7 OTX1 RREB1 NDUFAF3 ARK2C ANAPC13 MCCC2 MYEOV PKP2 ATL3 ATP5MC2 DDAH1 DIPK2A NOP16 TUFM TATDN3 ARPIN ACSF2 PRMT7 AKR1C1 SELENOH DBT SORBS2 ERGIC3 ASS1 ECHS1 TF ID1 CCNI ZNF354A SUCLG1 GADD45G PHYH AHCYL1 OPLAH PQBP1 CCL17 RNF114 KRT14 LDAF1 SLC26A3 CHCHD1 PRDX3 CNDP2 ETFB KCTD1 ANKS1B ALDH2 CNTFR SEC62 AZI2 UQCRB AKAP1 LARP4 TRPS1 ERAL1 TRAF4 PHB1 DRAM2 TMT1B FN3KRP DUSP23 NDUFA2 IARS2 FBXO9 PCYOX1 COX5A SLC26A6 ALCAM COX4I1 ERP29 NDUFS3 TIMM10 GRINA RETREG2 HSD17B10 JADE1 EGFR TRAPPC4 ATP5MC3 SH3YL1 PMFBP1 SMARCD2 EXTL3 NOMO1 WDR83OS NR1H3 SLC25A3 ATP5PF IRX3 MC5R VAV3 GRHL2 FLAD1 TSPAN3 CEBPZOS MRAP WDR3 HYKK CYSTM1 SCAMP4 B4GALT5 DFFA KDM1A ISOC2 CBR4 APEH CANX MICOS13 HSP90AA1 PEPD RIDA SPART NAA38 PFDN5 DDR1 MTARC1 AKR1C3 TIMM13 CRLS1 COPS5 PMPCB NXPH4 LTBP2 NNT NDUFAF8 ALDH1A1 TBC1D4 TTC3 NDUFAB1 ENTPD2 CD82 JTB ALKBH7 EMILIN3 SPCS1 CIMIP2B ATP5F1B FH SPR CD200 LYPLAL1 LRPAP1 LGR4 LTAP1 ADI1 EFNB2 RTRAF COMT SSBP1 JAGN1 SDHB THOP1 SLC26A2 HGD CD46 TRIAP1 KLHDC2 HSPA9 EIF3E DUS1L PDE6A CHPT1 RILP SKIC8 HSPE1 RAB4A PAQR3 COMTD1 LARP1B AR ALDH1L1 PPP1R37 PLA2G12A AIFM1 OXA1L TRAPPC6A PODXL2 G6PC3 HAO2 CHCHD10 SETD3 LETMD1 RPUSD4 TMEM220 CLCC1 TMEM63C PIGC TPRKB SMDT1 TMEM120A MBNL2 IVD MALSU1 NDUFV2 TOMM70 NEDD9 RPN2 SLC7A5 NCAPD3 CFAP68 EML2 OSGIN2 MOCS2 GCDH COX5B USP33 IRAK1 SLC5A6 ADAM15 CISD3 MLEC EIF2A PCK2 ENTPD1 SF3B5 EEF1B2 PC EIF4B ASPH RHOT1 TCP1 KLF15 MCAM DEAF1 NDUFAF2 DNPH1 NOC2L SAA1 FKBP1A CUTA IRX2 NPL PEX16 LAMB1 CLN3 RNF14 EIF3K GTF3A APTX NRG2 SYMPK THBS1 WFDC2 EIF4E3 COA1 EEF2 SLC35G1 RBM19 MCAT UQCRC2 PARVB EIF3L ATRAID UQCC3 SLC1A5 COASY TBC1D24 ERMP1 SNRNP25 DNAJC15 UBE2QL1 GABRA4 VDAC2 MAPK8IP2 IGBP1 UBE2V1 ACP1 MTCH2 HSDL2 CHID1 NDUFA7 ATP5ME RACK1 DNAJA3 ITM2A DLD PCDH7 OSBP TESK1 OAT GPAA1 HRAS SELENBP1 UQCC5 ECSIT GCLM TMEM9 NDUFB10 NDUFA9 PEX3 CREBL2 MGST3 EPB41 LHPP GRPEL1 TFAP2C PDHX CLUH KYAT3 USP3 MNAT1 CHADL

Column: mmc2.xlsx-C-Unnamed_0; mmc2.xlsx-C-ID
Genes (335): NOTCH2 DNAJB6 HBEGF TBC1D20 CYP4F2 WASL ANKRD22 XBP1 CTNNBIP1 CDS1 GCNT4 CTSD GSDMA BSPRY MFAP3 CALHM5 CYB561D1 MED8 FURIN MYO5B DAPK2 HBP1 TAGLN3 TMEM40 SERPINB5 HPGD TRIM62 ANKH TMEM45A ZNF431 CCDC85C TGM5 GDPD3 MYO6 FBXO32 NEBL SLC31A1 IL34 KCNK1 MXD1 FUT3 RRAGA CDC34 TRPV3 CERK UBE2R2 TMEM222 PARD6B PRSS8 TEX2 SNX29 MAL2 WDR26 ARRDC4 CARD18 SMS IL13RA1 RAB27A HOMER3 GAS7 EXOC8 TDP2 SQLE PPARD ADGRL2 ZNF165 GPR157 ETS2 HS3ST6 ITPKC FAM167A CA6 ZNF510 PLCD3 ADGRG1 GABARAPL2 HIP1R KLHDC3 AVPI1 KIAA0513 ARAP2 CERS3 SEC14L3 SLC15A1 SLC12A8 ZNF681 GDE1 RANGAP1 BCL2L1 KAT2B LGALS3 YPEL3 ADM SPTLC3 SELENOK SPINT2 ATG9B DSC2 UBE4B GADD45A MARCHF3 PTPRE LIPH GAREM1 SLC31A2 ZFAND5 CDA DLGAP4 PLB1 CSTB SOX9 SMOX ZNF724 DEGS2 CMTM8 SGPL1 CYP4F22 BNIP3L SPNS2 ADIPOR1 CALCOCO1 EEIG1 ATP6V0A4 CLTB SLC46A2 SLC22A31 CHI3L2 NDEL1 PTDSS1 KDSR NIPAL2 ENC1 NSF APPL2 TMEM79 PINK1 PFKFB3 MYL12A CYB5R1 SLC61A1 TMPRSS13 BDKRB2 EPG5 RASAL1 ATOSA ARHGAP32 SLC12A7 SLC11A2 MPZL3 GRB7 SLC37A2 KRT23 TMEM125 HYCC1 INPP4B AREG SYTL1 NPC1 ABHD8 YPEL5 CAMSAP3 RAB5A PSAPL1 CPA4 PCDH1 DEFB1 VASN TMEM86A ELL2 CLN8 SESN2 EFCAB14 GJB4 ZNF750 MFSD12 SPIRE1 ABTB2 MAPK13 CHRNB1 ERBB3 C1orf116 RAI14 CREG1 FAXDC2 EGR2 CLDN4 MROH6 CCNDBP1 MUC15 E4F1 SPINT1 SVIP NPAS2 SHF HTATIP2 JUNB ULK1 SLC30A1 NIBAN2 GABARAPL1 FOXO3 POLD4 CHMP4B H1-0 MCUR1 SERINC2 ATG2A S100A16 BCR CEP76 ZBED1 ELOVL4 LRP10 NFE2L3 DNASE1L2 POR CMTM6 GBA1 C2CD2 AFDN RARRES1 LAD1 TINCR TRIM29 POLR2K RAB11FIP1 TEX264 PTK6 CLDN1 IER3 WIPI2 CASZ1 TACSTD2 SULT2B1 RNF103 HEBP2 SLC40A1 TOB1 HMG20B PLCXD1 UNC5B ADGRL3 PADI4 PPIF CAMK2D MYO1D SOX7 FRMD8 TMEM184A PLK3 PITX1 TMPRSS11E AKTIP ABHD17C GRPEL2 ESRP1 HK2 GRHL1 GM2A UNC93A RNF11 TTC9 SDCBP2 ITGB8 ACP5 JMY P2RY4 RMND5A TSPAN6 MLF2 LRATD2 PHLDA2 MACC1 ESRP2 TOM1 CPTP ARG2 ENDOU GLB1L2 PELI1 DDHD1 CTSA PLA2G7 ARL4C BEAN1 OSBPL2 PHETA1 RDH12 CITED2 CENPT SORT1 BCKDK FEM1B PPP4R1 NAPA ZDHHC9 MEA1 SEMA3D FNDC4 ZFAND6 TCP11L2 CHMP4C SEMA7A UBE2H ABHD17B INPPL1 NANOS1 ORMDL2 FAAH2 TLR2 CDKN1C USP2 MUCL1 KIFC3 RND3 TM4SF1 GTF3C1 LDLR CTSH RORA XKRX TGFA GJB3 DPP9 USP38 USP6NL CRYBG2 CPM CTSV SEPTIN5 OTUB2 INPP5K HMOX1 ACER1 SPIRE2

Column: mmc2.xlsx-C-Symbol
Genes (331): ZNF165 TOB1 POLR2K TGM5 LDLR MPZL3 USP2 ITPKC CARD18 POR FAM167A ADM MYO5B CSTB FUT3 NOTCH2 USP38 CYB561D1 EGR2 GCNT4 EPG5 CLN8 RNF103 BDKRB2 PHLDA2 CTSH MUC15 MEA1 MYL12A HMG20B VASN ERBB3 SPTLC3 PRSS8 MFAP3 GSDMA PTK6 SOX9 HIP1R MCUR1 CALCOCO1 CYP4F2 PLK3 PADI4 SGPL1 ADGRL2 ATOSA TTC9 JMY TMEM125 KIAA0513 HTATIP2 INPP5K SHF PLCXD1 CHMP4C CMTM6 TACSTD2 ELL2 IL34 GJB4 HBP1 HEBP2 ENDOU ESRP2 SLC31A1 UBE2R2 LAD1 SYTL1 TRIM62 NPAS2 FBXO32 FURIN CREG1 CDS1 SLC15A1 MAL2 CERS3 TAGLN3 FNDC4 PTDSS1 OSBPL2 GDPD3 TLR2 DAPK2 ZNF724 LIPH CHMP4B BEAN1 GM2A NFE2L3 DNASE1L2 FOXO3 CMTM8 TGFA DEFB1 TDP2 SPIRE1 NDEL1 SLC46A2 KCNK1 BSPRY RND3 TRPV3 POLD4 TMEM79 GBA1 SELENOK RAB5A BCL2L1 ATP6V0A4 CHI3L2 C2CD2 SPNS2 APPL2 HBEGF CYP4F22 TM4SF1 ATG2A ELOVL4 MROH6 TMEM184A ZNF750 TMEM45A BNIP3L GPR157 MACC1 NIBAN2 PLCD3 CTNNBIP1 ABHD17C INPPL1 ACP5 AFDN CLTB PPARD SLC31A2 KDSR CASZ1 SNX29 UBE2H PPIF TMEM222 DNAJB6 PLA2G7 ITGB8 EEIG1 DPP9 CDKN1C OTUB2 FEM1B MXD1 ANKH SQLE TEX2 YPEL3 RANGAP1 SLC12A8 SLC11A2 FRMD8 IL13RA1 KLHDC3 PTPRE ARAP2 KRT23 CCNDBP1 HPGD GRB7 CPTP UNC5B ESRP1 PCDH1 TMEM86A TMPRSS13 ZFAND6 PFKFB3 LRP10 SLC30A1 WASL ZBED1 UNC93A GTF3C1 UBE4B LGALS3 FAXDC2 AVPI1 CEP76 ABHD8 MYO1D SOX7 ZFAND5 NSF ARHGAP32 AREG NAPA GLB1L2 NPC1 CDC34 HMOX1 MED8 INPP4B NEBL CTSV CRYBG2 FAAH2 SLC12A7 CALHM5 ORMDL2 LRATD2 RNF11 ANKRD22 SESN2 KIFC3 JUNB ZNF510 MFSD12 CDA SMOX PITX1 ABTB2 CHRNB1 HS3ST6 SERINC2 SPINT1 CPA4 TCP11L2 TMEM40 RMND5A KAT2B CTSD CPM SEC14L3 ULK1 CLDN4 YPEL5 WIPI2 ACER1 RAB27A TMPRSS11E GAREM1 ZNF681 MAPK13 SLC22A31 SEMA7A SORT1 EFCAB14 ATG9B TRIM29 ARRDC4 SLC61A1 GJB3 CITED2 DEGS2 ADGRG1 SLC40A1 XBP1 CYB5R1 BCKDK SULT2B1 GABARAPL1 CTSA NANOS1 HK2 SPIRE2 AKTIP HYCC1 CERK BCR S100A16 PINK1 IER3 DSC2 GRHL1 MLF2 NIPAL2 CCDC85C C1orf116 SVIP ETS2 GABARAPL2 SDCBP2 TSPAN6 RDH12 TBC1D20 CA6 RORA SMS DLGAP4 ZDHHC9 RRAGA SPINT2 RAB11FIP1 RAI14 CAMK2D TOM1 ADIPOR1 CLDN1 PARD6B PSAPL1 CAMSAP3 E4F1 TEX264 PHETA1 MUCL1 SERPINB5 RASAL1 RARRES1 ARL4C SEPTIN5 SLC37A2 USP6NL EXOC8 DDHD1 ABHD17B P2RY4 PPP4R1 XKRX ENC1 GDE1 ZNF431 ADGRL3 MYO6 PLB1 PELI1 CENPT WDR26 HOMER3 SEMA3D ARG2 GADD45A GRPEL2

Column: mmc2.xlsx-D-Unnamed_0; mmc2.xlsx-D-ID
Genes (328): LCE2A CASP14 NDRG2 ALOX12B LRRC8B PKP1 SLURP1 ALDH1A3 TGM1 PKP3 CNNM4 SACK1B NDRG1 KLF4 ELOVL7 CALML5 MYH14 KLK13 KLK1 YOD1 TUT7 IDE CITED4 POU2F3 IFFO2 ATP12A LCE2B MACF1 ACP3 LYPD3 ATP6V1C2 LCE3E PERP SCRIB PTGS1 CHIC2 ARHGEF37 KRT78 GAN QSOX1 PTGER3 SERPINA12 TNIP1 LCN2 SERPINB3 HOPX IL36RN PPL SACK1G CWH43 SPRR2D LY6D KDM3A TGM3 LCE1B PDLIM4 ABCG1 C6orf132 SERPINB12 LCE1C CEACAM19 WFDC5 SPRR4 SPINK5 ABCA12 SACK1A CNFN NCCRP1 NHSL1 CAMK1D ARHGEF10L ZNF185 N4BP1 PRSS22 EPHA4 FGF22 RNASE7 RAB3D CLIP1 EPOP ELMOD1 BICDL2 RNF227 C5orf46 SLC22A23 B4GALNT3 GIPC1 DUSP14 KCNK6 TPRG1 AQP9 SERPINB8 EVPL EGLN3 LCE1A PPP1R15A VSIG10L PLA2G2F LCE6A WFDC12 RDH13 ANXA9 PGLYRP4 AADACL2 CTSB NECTIN4 ATP2C2 SLURP2 ANKRD35 GJB2 GNA15 FAM43A GPSM1 ELF3 FLG EHF SPRR2G RNF222 METRNL HSPB1 JUP TMEM54 SDR16C5 PRSS3 TUBA4A RHBDL2 TMC5 SLC26A9 NSG1 PRSS27 LYPD5 EPPK1 PLA2G4F MAP1LC3A TIAM1 KLK11 ASPRV1 IER5 GLTP ALOXE3 DYNLL1 FLG2 RNF225 COXFA4L2 ANO8 TMEM154 LCE3D LIPK MAB21L4 SMPD3 SLC35E4 LCE1D FGFR3 KLK8 ANO9 DMKN PPP1R14C STARD5 KRT16 ESYT3 SBSN PI3 SLC16A6 S100A8 DSG1 S100A7 DEDD2 MPP7 HPSE SLC16A10 S100A7A NEU2 RHCG GRHL3 PLBD1 GJB5 GTF2IRD1 SCNN1A RAET1E ALS2CL DUOXA1 COXFA4L3 GP1BB KPLCE KRT6B SPRR2B UGCG C3orf52 GSDMC SERPINB13 S100A9 ULK3 NLRX1 GDA CARD14 CDSN IL20RB EPS8L1 EPHB3 PCSK6 PLA2G4D FBXO45 IL36G BICD2 KLK5 TMPRSS11D CST6 GFOD2 ATP1B1 DUSP1 PRDM1 CYB5R2 NBEAL2 KLF5 LGALSL SLC2A1 SCNN1B MAPKAPK3 KLK10 SPRR5 MALL EPHA2 EXPH5 PPP2R2C AQP3 IFITM10 ACP7 SLC5A1 IL22RA1 DSP TUBB2A SERPINA3 HSPB8 KCTD11 POF1B FLVCR2 CRYAB EPHX3 ASAP3 CSTA ARHGAP40 SLC28A3 BPIFC S100A14 DUSP7 FUT2 RNF39 QPCT ARG1 PLCD1 KLK9 TREX2 OCLN TMEM45B IVL NECTIN1 KRT1 RAPGEFL1 SFT2D2 SCEL PNP TTC39A KRT2 CEP170B SERPINB2 SLC6A14 PGLYRP3 SPRR2F FCHSD1 RAB25 TUFT1 SPRR1B IL1RN SLC39A2 LYPD2 PLEKHN1 SH3BGRL3 THEM5 FABP5 PLPP2 LCE5A CRCT1 CRABP2 CLIC3 SPRR2A SNX21 KPRP TRIM16 CYSRT1 KRT10 RIPOR3 CD24 EREG IMPA2 HAL KLK6 SPTSSB KRT80 GJB6 INAVA HEPHL1 SDR9C7 LIPM PLA2G4B ARHGEF4 ATP13A4 AHNAK2 KLK7 ERO1A PDZK1IP1 SLPI PSORS1C2 MAP2K3 DSC1 KIF13B PIM1 IFI27 C19orf33 LMO7 MNMIP1 BNIPL LCE2C KRTDAP PYDC1 SERPINA9 TYRP1 MAP7D1 DLX3

Column: mmc2.xlsx-D-Symbol
Genes (326): FLG ARHGAP40 PDZK1IP1 SCRIB LCE3E FLVCR2 BICD2 KLK7 KLF4 SLURP1 SPINK5 KCTD11 IMPA2 LYPD3 PPP1R14C C6orf132 TNIP1 NEU2 SLC5A1 RNF227 RNF225 SPTSSB FBXO45 SDR16C5 KLK13 LCE2B GLTP SACK1G EPHB3 HSPB1 ANKRD35 MAB21L4 QPCT SERPINB8 CWH43 MAPKAPK3 KRT80 COXFA4L3 TUBB2A KLK11 FGFR3 MACF1 DMKN TMC5 GDA FGF22 DSP FUT2 LCE3D NDRG1 S100A7 PCSK6 LCE2A PYDC1 MAP1LC3A PLPP2 TMEM54 RNASE7 AADACL2 JUP SERPINA3 KDM3A RAB3D CARD14 EPHX3 RAB25 KLK1 IFITM10 KRT1 IL1RN MAP2K3 DSC1 SPRR4 AHNAK2 SLC28A3 LCE6A ANO9 GTF2IRD1 ALS2CL SLPI CTSB MNMIP1 LCE1C FCHSD1 EPS8L1 ALOXE3 C3orf52 SPRR2D N4BP1 S100A9 TGM1 LRRC8B KRT6B PDLIM4 ALDH1A3 TGM3 TRIM16 TMEM45B ACP7 PLA2G4B SERPINB2 FLG2 IL20RB BICDL2 LYPD5 KLK5 ABCG1 SACK1A CSTA KPLCE SPRR2G ATP12A GFOD2 NECTIN4 KPRP SPRR2B AQP9 PLA2G2F KRTDAP CHIC2 BPIFC CD24 ANO8 S100A14 ATP13A4 PLA2G4D PTGER3 GRHL3 EREG ZNF185 KLK8 PPP1R15A CNNM4 TPRG1 DSG1 ABCA12 GJB6 CAMK1D IL22RA1 KLK6 LCE5A NLRX1 CITED4 HOPX SERPINA9 IFI27 CRABP2 SACK1B NSG1 PI3 QSOX1 YOD1 MALL LMO7 CLIP1 SMPD3 CEACAM19 PNP CRYAB NBEAL2 GJB2 KRT2 GP1BB PGLYRP4 MPP7 SLC16A10 TUBA4A KLK9 RDH13 GPSM1 DUOXA1 ATP2C2 SBSN RNF39 SLURP2 PRDM1 SERPINB12 CYB5R2 LCE1D METRNL ELMOD1 ARHGEF10L ARHGEF37 KLF5 HPSE HEPHL1 THEM5 SPRR2A TUT7 PRSS3 IDE WFDC5 RHBDL2 TMPRSS11D C19orf33 ATP6V1C2 S100A7A GSDMC PKP3 RNF222 EGLN3 SCNN1A TREX2 ANXA9 DEDD2 EVPL KLK10 NHSL1 PIM1 SNX21 ATP1B1 EPHA4 KRT10 ARG1 WFDC12 PERP ESYT3 PLEKHN1 CRCT1 LIPM DYNLL1 PLCD1 PRSS22 IL36RN DLX3 CASP14 STARD5 IER5 LCE1A EPHA2 EHF C5orf46 VSIG10L RAPGEFL1 CEP170B GAN AQP3 IL36G PLA2G4F CST6 S100A8 KCNK6 B4GALNT3 BNIPL POU2F3 MYH14 CYSRT1 CNFN PGLYRP3 OCLN NECTIN1 PKP1 SLC2A1 HSPB8 EPPK1 SERPINB13 SERPINB3 DUSP14 PSORS1C2 LCE1B SERPINA12 NCCRP1 KIF13B FABP5 ASAP3 ACP3 ARHGEF4 TTC39A TMEM154 KRT16 NDRG2 RHCG LIPK GNA15 DUSP7 SFT2D2 SCNN1B IFFO2 SPRR2F INAVA SLC39A2 SLC6A14 LCN2 PLBD1 ELF3 HAL SPRR1B LY6D UGCG MAP7D1 LCE2C SLC16A6 CDSN ASPRV1 EXPH5 SDR9C7 SLC22A23 TIAM1 PPL LYPD2 RIPOR3 PTGS1 TYRP1 EPOP SLC35E4 COXFA4L2 POF1B ALOX12B SH3BGRL3 SLC26A9 ERO1A ELOVL7 PRSS27 FAM43A IVL KRT78 TUFT1 LGALSL CALML5 GIPC1 SCEL GJB5 CLIC3 PPP2R2C RAET1E DUSP1

Column: mmc2.xlsx-E-Unnamed_0; mmc2.xlsx-E-ID; mmc2.xlsx-E-Symbol
Genes (74): HSPB2 ACTN2 SLC25A4 SHISA4 PPP1R1A ATP2A1 MB SPTB FLNC CKM MYOM3 PRG4 TMOD1 PHKG1 DES PDLIM3 ERRFI1 TNNT3 PADI2 NRAP XIRP2 SYNM ACHE PDLIM5 ATP1A2 NEXN TPM1 S100A1 CSRP3 SH3BGR NEB MAP3K7CL CORO6 PRUNE2 CA3 TNNC2 AKAP6 MYH2 ACTC1 MYL11 SLN HSPB6 LIMCH1 MYL2 CFL2 SYNC HSPB7 CASQ1 ANKRD23 TNNC1 MYOM1 TNNT1 MUSTN1 MAPK12 UGP2 CMYA5 RYR1 THBS4 TNNI1 EEF1A2 STAC3 KLHL41 TRDN SPEG MYL1 HBA2 MEF2C ENO3 DTNA TCAP MYBPC1 TTN COX7A1 PYGM

Column: mmc2.xlsx-F-Unnamed_0; mmc2.xlsx-F-ID
Genes (407): APOBR DNASE1L3 ZNF267 ALOX5AP SLC2A3 PTPN7 DOCK10 SPP1 SLC4A7 SKAP1 ATP2A3 ST3GAL2 IL7R ENO2 TMC8 CD200R1 CD86 TNF ITGB7 BIN2 PLAU RHOH GLIPR2 LAT P2RY13 FLT3LG GIMAP1 SAMD9L GPR68 ACP2 RASAL3 GAB3 SPOCK2 TRAF1 RAB32 SHKBP1 ELMO1 ARRDC2 JAK3 FCGR2A TNFRSF6B PLCB2 SELPLG RGL1 ITGAM UNC13D IL21R CSF2RA ARHGEF2 GBP5 SMAP2 AMPD2 SECTM1 EPB41L2 CEP170 ANTXR2 ATM TNFSF12 PDE1B VCAM1 RELB DOCK8 GREM1 F2R SH2B3 PARP9 KLHL6 TAGAP CARD16 PIK3R5 NAIP ARHGAP31 RELT LCK MAP4K1 IRF8 ISG20 MX2 LIME1 IKZF3 SIRPB2 CXCL9 MARCO ITGAX LRRC15 PSTPIP1 OTULINL BCL2 IRAK3 ADGRE2 FUOM CCL22 EPSTI1 RAPGEF6 ARHGAP9 PPT1 STX2 JAK2 ACAP1 LPGAT1 MFNG PGGHG CCDC88B CXCL13 CYRIA GPR132 ITGA4 RIPOR2 GIT2 PARVG TRPV2 LGI2 IFFO1 IFIH1 TMEM106A UBD IL2RB PHTF2 CCR1 RAB29 SPRED1 LDLRAD4 ISG15 ZNF101 LY96 TRAK2 NCKAP1L ST3GAL4 MYO1G GSAP CD84 MDFIC LTB LAMP3 CPXM1 PTAFR CLEC4A GMIP MNDA PTGIR ADA2 SLC37A1 SEC24D LILRB2 WAS TCF7 ZC3H12D SEL1L3 S100B PLEK LGALS2 ARHGEF6 IL6R ITM2C PLEKHG2 GIMAP5 HAVCR2 STEAP2 TMEM35B CALHM6 RNF166 CD37 ANKRD44 PARP12 IL2RG PIK3CD TIFAB SLC15A3 RFLNB GOLM1 LPXN SNX10 CD6 INPP4A LST1 FAS PITPNC1 GSR SYDE1 RHOG NCF4 CD27 GLIPR1 JAML THEMIS2 BTK RTN1 GDPD5 MARCHF1 MT1F TNFAIP8 HSD17B11 ZHX2 SEPTIN1 OAS2 IL16 PTPN6 IFI44 SLC8A1 ADA EVI2A FMNL3 SLC20A1 CTSO RASA3 MCTP1 PAPSS2 GNG2 CD52 FGD3 SIPA1 SAMSN1 RASSF5 FYB1 TSPAN33 RILPL2 RFTN1 ENPP2 PEAK1 SNX20 AFAP1 NICOL1 TRAF5 MRC1 GRAP2 VAV1 RASSF2 PIM2 ST8SIA4 FAM20A CASP8 PLXDC1 SELL SLA ARHGAP4 CD5 FCMR VAMP1 IQGAP2 STMN3 PKD2 HCST GPRIN3 LRRK1 ADAM19 APBB1IP RENBP INPP5D BTN2A2 LAG3 TLR4 EPB41L3 CYTH4 CD3G TBC1D10C CYTIP CTLA4 CARD11 C16orf54 TNFRSF1B SERPINA1 LIX1L SPN GPSM3 ALOX5 NAV1 SDK1 PARP15 HIP1 CST7 DTX3L HELZ2 CLEC10A ADAMDEC1 ARID5A MAN2B1 RAB8B SP100 TGFB3 SASH3 C2 SOCS1 TNFRSF14 TIPE2 KYNU TRERF1 MBP CD3E CD28 CD3D FLI1 C1orf54 MICAL1 FMNL1 C1orf162 CD96 PLEKHA2 SP140L FGD2 FUT8 LCP2 CHST11 CCDC88C CCR4 PIP4K2A FYN RECQL CLIC2 SP110 ZNF366 ST6GAL1 PTPRJ CORO7 SGPP1 HCLS1 GZMA CXCR4 BCL2L11 MMP9 DOCK2 CNTRL MAST3 MYO1F SLAMF8 RCSD1 PFN1 XAF1 ORAI2 FCHSD2 DMXL2 IGSF6 ZAP70 RASGRP2 IFI35 SLAMF1 NUB1 TNFSF13 NOL4L CYFIP2 IGFLR1 NRP2 SIGLEC1 BIRC3 DOCK11 CCR7 GPR65 NEK6 KCNAB2 BATF TNFAIP3 PGPEP1 ARHGAP15 CD40LG FOXN2 APOL1 LYN ARHGAP45 FCGR3A FCN1 RHOF EIF2AK2 HLX SCARA3 BTN3A3 GIMAP7 NFKBID PIK3CG GIMAP4 CDH11 ITK FERMT3 NFKBIE TRAF3IP3 ARHGAP30 LIMD2 IL27RA TRIM21 GBP1 EVI2B ZFYVE28 GMFG IL4I1 POGLUT1 RNASE6 CYTH1 TIGIT MAP3K14 PLAUR RIPOR1 CCL5 HLA-DOA PAQR8 DENND1C RGS14 DOK2 IRF4 HCK RGS1 HNMT LAIR1 SAP25 MPP1 WDFY4 ATP8B2 CD40 SERPINB9 RUNX3

Column: mmc2.xlsx-F-Symbol
Genes (405): MFNG KLHL6 BCL2 BIN2 CXCL9 FCHSD2 MBP PTPN6 SASH3 SEL1L3 PTAFR SLC20A1 LCP2 ATP8B2 LIME1 EPB41L3 BTK CD37 CASP8 RASSF5 CLIC2 ARHGAP31 TNFRSF6B VAMP1 BTN2A2 IRAK3 RHOH IKZF3 CD5 FERMT3 PLAUR SCARA3 RASSF2 IL2RG EPB41L2 ALOX5AP GIMAP5 FOXN2 MYO1G TMEM35B INPP4A RGL1 KYNU HLX FAM20A DNASE1L3 IRF4 GZMA TCF7 RNF166 SLC2A3 OTULINL CORO7 SELL FUOM SAMD9L CALHM6 MDFIC CCDC88C GLIPR2 ACP2 CD86 APBB1IP HNMT ADGRE2 PARVG ARHGAP30 ISG15 CD52 KCNAB2 FCMR ADA2 ZC3H12D CD3D DOK2 ITGAM SP110 SECTM1 CYRIA GPRIN3 SMAP2 CD40 CCR1 PIK3CG TNFSF13 GREM1 SP100 LPGAT1 APOBR RENBP WDFY4 SIGLEC1 PITPNC1 CD3E EIF2AK2 ATM ZNF366 GOLM1 EPSTI1 CLEC4A GPSM3 SAMSN1 SGPP1 SKAP1 FUT8 NRP2 SLC4A7 ADAMDEC1 PTGIR ANTXR2 NUB1 FMNL1 SLAMF1 TIGIT SLC37A1 GSR LILRB2 SPN ST6GAL1 AFAP1 MAP4K1 SEC24D MAST3 FCGR2A LRRK1 MAN2B1 SNX10 TRAF3IP3 CYTIP GNG2 HCST NCKAP1L GPR65 SPOCK2 RAB29 S100B UBD SLA CYTH1 LGI2 TRAF5 LY96 RNASE6 DENND1C CARD16 LIX1L DOCK11 LAT MT1F MICAL1 TLR4 MPP1 IGSF6 RAB8B STMN3 TIPE2 TRIM21 ZAP70 ARHGAP15 LST1 IL16 TMC8 RELB PAPSS2 MYO1F CYFIP2 SERPINA1 DOCK10 SAP25 PIK3R5 NAV1 FLI1 IL2RB CEP170 PPT1 BIRC3 DOCK8 CLEC10A IFI35 RHOG CXCR4 CSF2RA SYDE1 BATF STX2 FGD3 TNFAIP8 OAS2 HSD17B11 RAB32 RCSD1 MAP3K14 MCTP1 C1orf54 CYTH4 RASGRP2 VAV1 BCL2L11 LRRC15 RAPGEF6 ELMO1 SPP1 IFI44 TNF PLEK ACAP1 CD6 ARHGAP9 RIPOR1 SP140L PHTF2 RECQL SIPA1 CD27 PTPRJ PFN1 LIMD2 PGPEP1 PLEKHG2 TAGAP PLEKHA2 IL6R PARP15 TRAF1 IQGAP2 ENO2 MARCO BTN3A3 ALOX5 RILPL2 TIFAB LAIR1 ITGAX TRERF1 GAB3 SERPINB9 GBP1 HCK LDLRAD4 PEAK1 CCL22 PSTPIP1 POGLUT1 ANKRD44 TNFRSF1B IGFLR1 PDE1B CARD11 SH2B3 GIMAP4 TRAK2 TNFAIP3 FYN FGD2 ZNF101 PARP12 GLIPR1 LCK IRF8 ARHGEF6 GIMAP7 CPXM1 ST3GAL2 SHKBP1 ATP2A3 RELT LPXN IL21R WAS CHST11 HELZ2 PLAU PIP4K2A CTSO DMXL2 RUNX3 GIT2 SEPTIN1 RFLNB CCR4 ENPP2 C1orf162 GIMAP1 MNDA CD28 JAML CST7 SIRPB2 ST8SIA4 ZFYVE28 RASA3 CD3G ZHX2 ITGB7 STEAP2 FCN1 CD40LG NEK6 THEMIS2 PIM2 EVI2B ORAI2 ITK CCR7 VCAM1 RTN1 NFKBID JAK3 PIK3CD SELPLG SLAMF8 APOL1 CCL5 UNC13D FCGR3A RGS1 C2 NOL4L NFKBIE ITM2C IFFO1 RGS14 NCF4 TGFB3 TRPV2 XAF1 GPR68 LTB RIPOR2 GDPD5 PARP9 SLC8A1 DOCK2 GPR132 MX2 HLA-DOA HAVCR2 IFIH1 INPP5D IL7R CCDC88B PTPN7 FLT3LG RHOF LAMP3 TMEM106A TNFSF12 TBC1D10C ST3GAL4 ADAM19 CD84 TSPAN33 GMIP GSAP CNTRL PGGHG PLXDC1 SLC15A3 ITGA4 JAK2 PLCB2 PAQR8 TNFRSF14 CD96 P2RY13 RFTN1 ARID5A C16orf54 EVI2A HCLS1 CDH11 IL4I1 SDK1 RASAL3 ADA LAG3 FYB1 LGALS2 GRAP2 PKD2 FAS AMPD2 NICOL1 FMNL3 HIP1 ARHGAP4 SPRED1 ARHGEF2 IL27RA ZNF267 ISG20 F2R LYN DTX3L MRC1 ARRDC2 GMFG SNX20 CXCL13 MMP9 NAIP CTLA4 GBP5 CD200R1 SOCS1

Column: mmc2.xlsx-G-Unnamed_0; mmc2.xlsx-G-ID
Genes (698): RASA1 POLM GPN2 KMT2A POLA1 TMED7 RNGTT USP42 AIRIM ME2 UNK WDR81 CEP68 TMEM14C PSMG4 IRF2BPL ZNF398 OSBPL1A TCTN1 NLN CHST12 FBXO11 KRTCAP2 CDK5RAP2 ABHD18 XRCC1 DPP8 CTC1 LMAN2L YJU2 ELK1 ADPGK RHBDD1 MICAL3 ADNP2 EDC4 LRRC37A2 ZNF335 DDB2 NUDC RASSF1 DNAJB14 COG7 NPHP3 CCDC43 ZFYVE27 TBCK KDM6A FRA10AC1 TFEB CENPP UPF2 HUS1 ALG9 GRTP1 KIF3A ARMC1 ZNF644 SMC5 ZSCAN18 FXR2 EXOC2 VPS9D1 PRKAG1 MYL6B HMG20A FOXJ3 ZBTB17 TOP3B METAP1 CIRSR CPT1B SPEN RFX1 ZNF384 NFYA SPATS2 SENP5 ELMO2 GRWD1 EMC8 SLX9 ASPSCR1 PTRH1 FAN1 CDC26 NGDN RARS2 TRAFD1 SEMA5A VTI1B RFNG FAM120C SEC16A PABIR2 IL17RE LY6G5B PHF21A ANKS1A CLK3 XPO5 MEX3D PRKAG2 ERC1 TMEM245 ANKRD28 DNAAF5 FAM76B CSTF1 ZNF518B CUL7 TP53I13 PPIL4 TSEN15 RBMX2 PMS2 NOL9 RALGPS1 TIMM22 MED29 EXOSC6 PPIL3 CCNT2 C1orf35 SETD4 AARS1 SBF2 C8orf76 FRS2 RNF41 NCKIPSD ZNF592 PATL1 PAF1 ADARB1 DPY19L4 CUL9 MGAT4A ASXL2 NTMT1 BRAP WDR5 VHL FOXRED1 COX19 ATF5 TRAPPC9 NR2C1 PAK1IP1 CC2D1B SIRAL2 KLHL36 HDAC6 DYM XPA OXSR1 ASB3 DBP MRS2 GCA YJU2B TACO1 SMPD4 CRNKL1 UBLCP1 SMC6 CRAMP1 ACER3 C11orf68 NFRKB RIOK1 OGFOD3 RAB11FIP3 LIMK1 INTS15 IKZF5 TBL2 CUX1 TMC6 THBS3 TSEN34 USP1 CAAP1 RIPK1 MTCL2 NUP133 RAP2C ANKRD54 SNX11 TUSC2 DLK2 RCC1 LAMA3 B4GALT7 SLC37A4 MTERF3 MBD3 USP21 KLHDC4 TMEM68 FBXO34 ABTB1 TMEM209 ZNF76 HMGXB4 NOC4L NCBP2AS2 UFSP2 AKAP10 POLB COPS4 RBM10 TBC1D10B CBY1 WWP2 ZNF277 MTM1 ZFP64 MZF1 CTCF IRX4 NAA35 USP39 ZBTB11 PGAP6 TMEM223 ZNF195 RTL8C CLK2 TBC1D2 TIGAR PIAS4 IFT80 SLC30A5 PCF11 C1orf174 ATXN1L ATP13A2 UBA6 FAM76A IL17RA RBMXL1 PAK2 RBBP8 VRK3 PALS1 CHPF2 TECPR1 TFIP11 RAD17 POLR3D INPP5A RCOR3 TRNAU1AP NUDT9 TAF12 IRF2 GLYCTK DCAF10 WASHC2C VPS37C SLC9A6 RSPRY1 RPP38 BICRA EDRF1 ZNF141 AGO4 PPIL1 PURB FASTKD1 ZNF331 WRAP73 AGFG2 TSEN54 CERT1 GORASP1 INTS4 TOP1MT GRK3 WDR73 DTYMK C1orf52 CRBN TPGS1 KAT2A ADO VIRMA HSCB ZNF593 XPR1 PANK2 PTPN4 NUDT16 FAM20B ALDH18A1 PTAR1 AXIN1 THUMPD3 TRMT11 ZNF581 RC3H2 TBCE NDUFAF5 PHACTR2 TRAPPC11 PPTC7 TTL UCK1 CASP8AP2 PRPSAP2 FAM53C PHF20L1 ANKRA2 MITD1 DENND1A PISD GMNN CRELD1 AIMP2 BOD1L1 TRIM66 RSBN1L IFT25 CWC27 CREBBP SIK2 IFT27 PRR14 MAGEF1 BRF1 TK2 FBXO38 DCP1A TAB1 DPH7 MYCBP2 CREM ERICH1 SLC25A24 POLL LRP5 UGGT2 OTULIN TRIM37 NMI ZBED11 RARS1 RAB12 GTPBP10 CEPT1 EP400 TARBP2 LIG3 VAC14 SYNJ2BP ATP6V1C1 ELP6 BLOC1S5 NSUN4 TASOR2 MFAP1 GPD1L SDAD1 L3MBTL2 PPID WDR70 SLC12A9 ZNF700 NAPG TTC21B FBXO44 BCLAF3 MEX3C PIK3C3 TSLIG2 TMEM98 C19orf47 TMEM234 ELP5 ABHD4 SRSF10 PPP5C NSMCE3 SMG9 FBXO28 TMTC3 SLC15A4 TAF4 ANKIB1 PPM1M SAP130 GAMT ZNF317 MAD2L1BP UBR7 PROSER1 TNFRSF25 PGAM5 TNRC6A DCUN1D4 TEF EXOSC3 ARID4A KRR1 BRAT1 NTN4 DCAF6 WDR59 TEX261 FBXO46 GLB1 PIGX VPS11 PRPS2 MAN2A2 STIM2 ODF2L PNO1 KAT6B SPATA13 BBS2 CCDC137 PCIF1 MADD METTL2A TSPYL2 EXOSC2 RPAP1 ARID4B FDXR SFMBT2 RMP64 INTS14 MIS12 C11orf98 TP53RK CMTR2 SERGEF HSPA14 STK35 RBBP9 WDR46 LTV1 FARS2 SHPRH HDHD5 GPR153 RBM18 EIF2AK4 SGSH ANKRD12 TMX3 SNX15 TRIM14 RRAS2 FBRSL1 N4BP2 ZNF12 NFIL3 KANSL2 MGA P4HTM COG4 UCKL1 UVRAG NIBAN1 RBM22 USP40 KDM4C TXNRD2 MST1R CCDC107 DIS3 ORC4 NOL8 BAX GRK6 EIF2B2 ZMYM6 ARL14EP MRNIP SIRT6 SLC25A16 NPRL3 TAF11 NAAA CEP164 SDCCAG8 MTMR1 MED16 GOLGA1 SCFD2 BRD3 PNPLA6 CEP63 NUP93 KDM1B POLR1E SIPA1L1 PTPN14 DIS3L2 RHNO1 PRR14L FHL2 COG8 KLHL42 DGKQ MCC URGCP ANKRD39 UTP18 GLE1 CEP95 ZBED4 TTC31 ELP1 RNF111 ATR PCCA NT5C KLHL12 FKBP15 GSTM3 CDC23 COG3 BLVRA MTAP TOR1A JRK DCAF12 PHF3 TMA16 NUP107 UNKL NBDY ZC3H7A METTL17 CCDC9 ANKZF1 NBAS ZNF622 MAN2B2 LDLRAP1 CHD1 YEATS2 GCLC FDX2 DPH1 IFT122 ZNF687 HIRA CPSF2 GTF2E2 OGFOD1 ATXN1 RC3H1 RRP1B MEN1 MTMR12 TARBP1 HEBP1 MRRF USB1 EIPR1 CCS BTRC CDK11B COQ8A AVEN ADCY6 NCOA5 MIIP ZNF414 EIF2AK3 SYK NAE1 XIAP KCTD13 ITGA2 UVSSA FAM168A YLPM1 EIF4ENIF1 NAA25 XRN1 COQ8B PCBP4 CASP6 YIPF5 LLGL1 ZDHHC12 TRIP11 NDRG3 IRF2BP1 TCTN3 RNF26 TTC12 RPUSD1 CNTROB C19orf12 R3HCC1 DEMA1 NCBP3 PIGQ COL4A5 VCPIP1 ANAPC1 ZC3H3 TNFRSF10B ATXN2 KSR1 RNF138 AAR2 HAT1 CDCA7L ZNF292 CBFA2T2 TMEM94 ARHGAP12 IQSEC2 DESI2 PDCD11 SNX5 NAGLU NTPCR ZBTB1 PPP2R5D PLCG2 MED17 ARL3 RPAP2 BIN3 QSER1 INTS7 DNAJC17 DDX51 TENT2 GCC2 GMDS RNF214 CAMTA1 RPF2 SPIDR EDEM2 METTL8 GPATCH4 SH2D3A DLL1 SLC2A8 TRAF2 ZNF362 CACTIN QDPR MLKL NF2 INPP1 DTWD1 C11orf24 SMPD2 APBB3 SLC12A2 UBAP2 TAF1C GTPBP3 ZFYVE16 BTBD3 ERCC6L2 TM9SF4 ZDHHC16 DPAGT1 UBFD1 POLR1H AHI1 TAOK3 RMC1 PIP5K1C MKRN2 CMTM7 TGFBRAP1 ZFYVE9 DDX18 C5orf22 PRORP VRK2 TRMT2A PCGF2 IFT54 RGMB ANKFY1 SCLT1 SMARCAD1 REV1 ATE1 SMC4 ATG16L1 RPP25L WDR37

Column: mmc2.xlsx-G-Symbol
Genes (695): NAA35 NCBP2AS2 MIIP ERCC6L2 N4BP2 MGAT4A TBCK ANKFY1 RC3H2 DLL1 CASP8AP2 DIS3 CDC23 RRP1B SPEN TMEM14C TAF4 PRR14 JRK IFT54 TBL2 RNF26 BRD3 WDR37 LY6G5B C19orf12 TXNRD2 RSBN1L RASSF1 HUS1 AHI1 SMPD4 SYNJ2BP TRIM14 FOXJ3 TTC31 VIRMA ABHD18 INTS4 APBB3 ZC3H3 SPATA13 VRK3 RHBDD1 HIRA KLHL36 MTMR12 FBXO38 RNF111 ZNF593 TSEN34 MKRN2 USP42 DBP GPATCH4 HMGXB4 NT5C HDHD5 PCGF2 MED16 SETD4 POLA1 PIAS4 PIK3C3 LAMA3 LRRC37A2 GAMT ELMO2 AIMP2 RCOR3 HMG20A FBXO46 IL17RE LTV1 CDK11B SAP130 XPR1 HAT1 XPA AGFG2 ADCY6 TTC12 METTL2A TMEM245 ATE1 ME2 TTC21B R3HCC1 UFSP2 CLK3 QSER1 ARID4B GRTP1 CTCF FBRSL1 ELP1 WDR59 CREBBP TASOR2 L3MBTL2 ANKRD39 DDX51 ADPGK RASA1 TCTN1 MICAL3 CRAMP1 WRAP73 CUL9 EXOC2 TRMT2A SIRT6 TECPR1 INTS7 MGA TRAPPC11 TK2 CIRSR RBM18 TSLIG2 NUP133 CPSF2 GORASP1 SEC16A MRRF FAM76A GCA TNFRSF25 CDK5RAP2 MTERF3 ZNF141 KIF3A NLN PPIL3 NOL8 USB1 SMC4 FAM20B SLC30A5 ERICH1 REV1 TEX261 GMNN RAD17 MAN2A2 ACER3 SMG9 CTC1 PTPN4 DNAJC17 NFYA NAGLU ITGA2 VCPIP1 NR2C1 TMC6 TRAFD1 MEN1 MLKL NPHP3 FOXRED1 FXR2 COQ8B EDC4 BTBD3 TIMM22 P4HTM TP53RK ATXN1L CMTM7 PCIF1 TRAPPC9 RBBP8 TAF11 RRAS2 SERGEF ANKS1A GLB1 RPUSD1 CSTF1 UBLCP1 BIN3 SLC9A6 VPS37C FAN1 MFAP1 USP21 CASP6 AKAP10 CAAP1 MCC AXIN1 TRIM66 PIP5K1C NCOA5 YJU2B FRA10AC1 PPP2R5D CRNKL1 RPF2 KDM4C TTL EDRF1 CDCA7L XPO5 GLE1 INTS15 ATXN1 MBD3 ATG16L1 WDR5 CEP164 CEPT1 BICRA DIS3L2 ZNF384 TMX3 NSMCE3 TBC1D10B KRR1 TEF CLK2 ELK1 NOC4L TMTC3 PHF3 RBM22 RNF138 TRNAU1AP C19orf47 NGDN NAAA HDAC6 ANKRD28 TMA16 VAC14 TSEN15 KAT6B C11orf24 TRIM37 PRR14L DEMA1 OTULIN CCDC107 STK35 DCAF6 NUP93 TPGS1 UCKL1 PCCA INPP1 SDCCAG8 COQ8A EMC8 ELP6 DGKQ COPS4 CACTIN SBF2 TENT2 PPTC7 UTP18 MTCL2 KLHL12 FRS2 ARL3 BLOC1S5 UBR7 SPIDR ZNF687 NFIL3 CRELD1 B4GALT7 ZNF12 ZNF195 EXOSC2 NSUN4 PPP5C VPS11 PROSER1 ZNF277 MTM1 MYCBP2 FASTKD1 DNAJB14 ZFYVE27 ANKRA2 GPD1L SMPD2 ALG9 RIPK1 VHL XIAP ZDHHC12 ATXN2 THBS3 NDUFAF5 ANKRD54 ATR PTAR1 LRP5 CCDC9 RCC1 ELP5 RPP25L PGAM5 ADO ANKIB1 CHD1 MEX3D ZBTB11 EP400 COX19 SRSF10 CCDC43 GSTM3 COG8 ZNF317 ARL14EP PDCD11 ZNF76 PNPLA6 XRN1 STIM2 TACO1 SNX15 RGMB FDXR CNTROB FBXO11 PRKAG1 OSBPL1A GRWD1 ODF2L EXOSC6 NBDY DLK2 GPR153 POLM TFEB ARHGAP12 TUSC2 SMARCAD1 C1orf174 CCS ANKZF1 ERC1 VTI1B SIPA1L1 RTL8C DESI2 TM9SF4 IL17RA BRAP FBXO28 FBXO34 SLC25A16 ANAPC1 ZFYVE16 URGCP TMED7 POLR1E PAK2 KCTD13 CREM POLR3D COG3 SYK DYM QDPR DPH1 MTMR1 TAOK3 PCBP4 DDX18 BRAT1 RNGTT TGFBRAP1 CBFA2T2 NAPG IRX4 COG7 SLC15A4 NMI IFT27 EIF2AK4 ZNF592 HEBP1 ATP13A2 SPATS2 AIRIM PRPS2 GRK6 ZNF362 TOR1A ZNF644 RMP64 UBA6 RPAP2 TRAF2 TMEM98 RPAP1 C1orf35 FAM76B SLC37A4 MZF1 SDAD1 RBBP9 PABIR2 POLB ASXL2 RC3H1 MAN2B2 CERT1 DCAF10 METTL8 RBMX2 GLYCTK LLGL1 TMEM209 RBMXL1 ZNF335 GCC2 KRTCAP2 WDR81 TARBP1 DPP8 NOL9 NTN4 SLC12A9 CWC27 LDLRAP1 CUL7 MADD UGGT2 NFRKB TMEM68 NF2 DCUN1D4 TARBP2 ZNF414 PHF21A DTWD1 TRMT11 TAF12 BOD1L1 EDEM2 PIGQ GTF2E2 TBC1D2 EIPR1 TNRC6A MRNIP RPP38 ZNF398 LMAN2L PATL1 EIF2B2 MYL6B C11orf98 CCNT2 SNX5 CEP95 HSPA14 RFX1 SIRAL2 ATP6V1C1 NPRL3 EIF4ENIF1 NBAS ZFYVE9 PHF20L1 PLCG2 YEATS2 DCAF12 RFNG ZDHHC16 RAB12 SMC5 UBAP2 ZMYM6 AVEN C8orf76 PNO1 CRBN PRKAG2 USP39 PALS1 NIBAN1 UPF2 FAM53C TSPYL2 USP40 SENP5 TNFRSF10B PSMG4 DCP1A CPT1B CMTR2 RSPRY1 RAP2C OXSR1 TIGAR RBM10 IRF2BP1 TBCE SCFD2 PIGX TMEM234 ZNF622 PANK2 OGFOD3 PTRH1 NUDT9 ADARB1 PTPN14 RNF214 RALGPS1 ZBTB1 GTPBP3 TCTN3 RARS2 CHST12 NCKIPSD ZNF331 TOP3B GPN2 IKZF5 ZC3H7A FARS2 SIK2 ATF5 PRPSAP2 UNK VRK2 USP1 SH2D3A PMS2 BLVRA MEX3C CC2D1B FHL2 RNF41 YLPM1 NUDC PAK1IP1 OGFOD1 CEP68 PCF11 CDC26 BRF1 METAP1 CUX1 GCLC KSR1 WWP2 YJU2 PURB WASHC2C INPP5A SLC2A8 VPS9D1 EIF2AK3 MIS12 C11orf68 ASPSCR1 PISD KANSL2 ZNF518B DNAAF5 DPAGT1 SNX11 CEP63 KAT2A PPIL4 MED29 IRF2BPL KDM1B YIPF5 MRS2 MST1R ABTB1 ADNP2 ZNF292 RIOK1 AAR2 NTMT1 SHPRH GRK3 WDR73 FAM168A SCLT1 IQSEC2 TOP1MT ZFP64 WDR46 PHACTR2 PPID CBY1 TFIP11 WDR70 ZNF700 NUDT16 IFT122 LIMK1 FBXO44 ASB3 SLX9 IFT25 XRCC1 ARMC1 PPIL1 KLHL42 TP53I13 ZSCAN18 TMEM94 METTL17 INTS14 ALDH18A1 GMDS CENPP IFT80 SGSH TRIP11 TAF1C NAE1 ABHD4 RMC1 SFMBT2 SLC25A24 AGO4 CHPF2 TMEM223 NUP107 GOLGA1 FAM120C SMC6 NDRG3 ZBED4 DPY19L4 RAB11FIP3 CAMTA1 KLHDC4 BCLAF3 DDB2 NTPCR ORC4 TSEN54 MAD2L1BP POLR1H DPH7 TAB1 MAGEF1 MITD1 HSCB UNKL LIG3 ANKRD12 GTPBP10 C5orf22 DENND1A KMT2A KDM6A NCBP3 SLC12A2 PAF1 COL4A5 BAX NAA25 DTYMK C1orf52 SEMA5A ARID4A UBFD1 POLL ZNF581 UVSSA ZBTB17 IRF2 RHNO1 UVRAG THUMPD3 MTAP COG4 MED17 BTRC FDX2 UCK1 FKBP15 PRORP PPM1M EXOSC3 ZBED11 CCDC137 BBS2
